Gene lists read by software from the paper's tables and supplementary files (Rummagene). Names were converted to human gene symbols, whatever the organism studied; row order is not kept.

Genes (8): IL6 CSF1 F2RL1 CXCL8 CXCL1 CD47 GAPDH CD24
Column: jitc-13-2-s001.docx-3-Gene

Paper: PMC11865804
